Paper: PMC10905216
Gene lists read by software from the paper's tables and supplementary files (Rummagene). Names were converted to human gene symbols, whatever the organism studied; row order is not kept.

Column: CAM4-13-e6827-s001.docx-4-Gen
Genes (51): ABL1 AKT1 ALK APC AR ARAF BRAF BRCA2 CCND1 CDK4 CDKN2A CTNNB1 DDR2 DPYD EGFR ERBB2 ESR1 FBXW7 FGFR2 FGFR3 FLT1 FLT4 GATA3 GNAS KDR KEAP1 KIF5B KIT KRAS MAP2K2 MET MSH6 MTOR NFE2L2 NRAS NTRK1 PDGFRA PDGFRB PIK3CA PIK3R1 PMS2 PTCH1 PTEN RAF1 RB1 RET ROS1 SMAD4 SMO STK11 TP53

Column: CAM4-13-e6827-s001.docx-5-Gen
Genes (41): ABL1 ALK APC AR ARAF BRAF CCND1 CDK4 CDKN2A CTNNB1 DDR2 DPYD EGFR ERBB2 ESR1 FBXW7 FGFR2 FGFR3 FLT1 KDR KEAP1 KIF5B KIT KRAS MET NFE2L2 NRAS NTRK1 PDGFRA PIK3CA PIK3R1 PMS2 PTEN RAF1 RB1 RET ROS1 SMAD4 SMO STK11 TP53
